Paper: PMC4909395
Gene lists read by software from the paper's tables and supplementary files (Rummagene). Names were converted to human gene symbols, whatever the organism studied; row order is not kept.

Column: elife-13964-supp1.xlsx-Sheet1-Supplementary_file_1_shRNA_screen_hits_selective_to_ERG-positive_prostate_cancer
Caption: and methods. The shRNA pool targets 648 genes involved in transcriptional and epigenetic regulation (**Supplementary file 1**)  shRNA screen hits selective to ERG-positive prostate cancerDOI: http://dx.doi.org/10.7554/eLife.13964.015
Genes (643): CBX6, ZMYND8, TDRD10, MXI1, HDGF, EHMT1, ING2, SP140L, PRMT8, PRDM4, NCOA3, AKAP1, SETD7, BRD7, SMAD6, RCOR3, BRD4, SMNDC1, NFKB2, TRIP12, BRPF1, CBX8, CDK9, ESR1, JARID2, SMARCAD1, SP100, NR4A3, PRDM11, IDH1, HDAC7, VPS72, BRWD1, PIM1, CBX7, LBR, PARP3, PSIP1, EIF4E, HERC4, BRWD3, SMARCC2, PELP1, BCL6, STAT4, L3MBTL4, RNMT, HELLS, TDRKH, ACTL6A, MYSM1, H1-3, SAP30, GATA1, MYD88, SSRP1, CHD8, HMGA2, DIDO1, PHC2, KAT8, SIRT5, BRMS1, RB1, SIRT6, HERC1, TERF1, KAT2B, KDM4E, MTOR, IKZF2, HENMT1, ACTR5, ZZZ3, PHF6, SMYD5, CHD4, DNMT3B, ZEB2, CHD9, BRD1, RING1, HERC3, DNAJC2, STK4, SCMH1, NR2C2, JADE3, SETD2, PRDM14, PHF5A, SETD1A, NFKB1, SP140, MECOM, KAT5, FN1, CDC42, PCGF6, SMAD4, ADARB1, PRDM12, PHF7, KDM1B, PRMT1, H1-5, SFPQ, PHF23, UHRF2, PRDM6, KDM4D, BMI1, ZGPAT, PRDM13, MBD3L1, CXXC1, RNF17, CDH2, PRDM8, NR4A2, PRMT2, ASH1L, DNMT1, ATAT1, SMYD3, HMG20B, PRMT9, NRAS, TFPT, PRMT7, IRF4, CARM1, HIF1AN, DPF2, CMTR1, TP53BP1, KDM2A, BCDIN3D, TELO2, HDAC5, IRF3, UBR7, HSPBAP1, RSF1, ASXL3, RBBP5, PRDM1, TDRD9, CHAF1B, PHF13, ARID5B, RAI1, HAT1, CHD2, CDY1B, HMGN5, TCF3, SMYD4, EIF4A1, CTBP2, BRMS1L, SCML1, PBRM1, DNAJC1, TAF1, PRMT3, FBXO10, ARID3A, NCOA6, JADE2, CBX3, SMARCA5, MBD3, KAT6B, JADE1, H2AX, CDYL, TCF19, CDY1, UTY, KMT2C, SMARCA4, SETMAR, ZEB1, SCML2, CHAF1A, SETD4, HDAC9, WDR5, NCOR1, ZCWPW1, PHF2, HDAC6, LRP11, PRDM10, SMURF2, HMGB1, PTEN, TMLHE, H1-2, TRIM28, PLK1, SIRT7, HRAS, PHF11, CEBPG, PHF3, NCOA4, BMP4, ACTA2, CHD1, MBD5, NEDD4L, NRIP1, P2RY6, PRDM5, ING5, KDM1A, TRADD, NOG, RNF20, PARP1, ATAD2B, SUDS3, SRM, CHD3, ZCWPW2, YEATS4, TDRD3, NSD2, KDM4B, WWP1, ING1, TGFBR2, SRCAP, MEPCE, BTD, DNMT3A, MBD6, UBE2E1, TRRAP, VIM, H1-6, REL, CBX4, NCOA2, SOX9, RNF2, AURKB, BPTF, PYGO2, SETD5, ASXL1, JMJD6, ARID3B, SMAD2, BRD2, SETD6, KLF8, MLLT10, TGS1, FST, SMYD1, MST1, ACTL6B, TERF2IP, MBD3L2, OGT, MLLT6, CBX1, DNMT3L, CREBBP, SPEN, DPF1, IRF5, MYCN, TDRD6, STK31, PRMT6, PCGF5, SMARCD3, PHF10, BRCA1, CDY2A, SOST, FLT3, SMAD3, HLTF, G2E3, IRF7, SUV39H1, CDH1, EED, PHF19, TAF1L, RCOR1, L3MBTL2, ATF2, SMARCE1, KMT2A, RELB, HECW2, MACROH2A1, SAP130, BRD9, MBD1, TRDMT1, CTCF, ELP3, FBXO11, MYBL2, HMGB3, SIN3A, SETD3, GSC, MBD4, NAB2, PRKDC, PRMT5, TET1, SHPRH, METTL2A, DROSHA, TDRD5, HASPIN, EP300, BMP2, PHF20L1, MTA1, HMGN1, INO80D, RPH3A, UCHL5, MCRS1, BRD10, KDM2B, ARID2, MTF2, ACVR1B, RBBP4, HERC5, EZH1, L3MBTL1, RAC1, CDK1, TRIM33, BRD3, KMT5C, SMARCAL1, KDM3A, BAZ1B, ADAM23, ITCH, EP400, TERB1, BMPR1B, KDM4A, KDM8, PARP2, CLOCK, DIMT1, TERT, TET3, HMGN2, FMR1, SETDB2, CBX2, SETD1B, EWSR1, HECW1, RLIM, CHD5, CEBPA, ARID1B, SMARCA2, BRAF, DOT1L, RPS6KA4, KDM5B, CDYL2, ASF1A, XBP1, MPHOSPH8, LEFTY1, SND1, PHF12, NSUN2, MAVS, KDM5D, H3-4, ACVR1, BMPR1A, HDAC2, INO80, ARID4B, JMJD7, L3MBTL3, SMAD5, PCGF1, RAG2, PARP4, PHF21B, TAF3, ATR, ARID1A, UBE3A, KMT5A, HECTD3, PCGF2, PRDM16, BMPR2, ARID3C, AR, ACVRL1, SUZ12, GPR132, NSD3, IKZF4, PHF1, SNAPC4, ID1, TERF2, RNF31, RIOX2, HERC2, RCOR2, PHC3, CSNK2A1, PHIP, EZH2, PRDM2, PRDM15, HACE1, ING3, HR, SERPINE1, HCFC1, BAZ1A, TYW5, TNFAIP3, NCOR2, NCOA1, BRDT, KDM4C, MBD3L3, HDGFL2, FXR2, H2AZ1, ASH2L, STAT3, MTAP, RUVBL2, CBX5, HDGFL3, MORF4L1, METTL1, GTF3C4, NCOA5, KDM7A, HDAC4, TADA2A, ARID5A, TWIST1, SETDB1, SUV39H2, SMN1, FOXP3, REST, PARP8, KDM5A, RNF40, TGFBR1, PHRF1, CTNNB1, SMURF1, ACVR2A, CSNK1A1, PWWP2B, JMJD4, TDRD1, ADAR, NELFA, ASXL2, TDRD12, AIRE, DMTF1, AICDA, KDM5C, ARID4A, TDRD7, SFMBT2, NAMPT, ING4, KRAS, ACTR6, PRDM7, NR1H2, SMAD7, POLR2A, RIOX1, SAP30L, TNFRSF1A, CENPA, HDGFL1, ACVR2B, PWWP2A, MBTD1, BAZ2B, HUWE1, JAK2, BRPF3, HECTD2, SMAD1, RBBP7, CHRAC1, MTA2, KMT5B, HDAC10, TGFB1, MSH6, HDAC3, KDM6B, TOPORS, INO80B, SUPT16H, RELA, A1CF, NR1H3, AREL1, ATRX, CTCFL, EHMT2, JMJD1C, INO80C, ATF3, PSMA3, RIPK2, PHF14, ACTR8, HMGN3, GATA3, SNAI2, HERC6, BAZ2A, DCAF1, HECTD1, PHF20, SP110, TICAM1, DMAP1, PYGO1, SIRT3, SETBP1, KAT6A, HDAC1, GLYR1, SMARCA1, PHC1, KDM6A, TWIST2, SNAI1, SIRT2, TET2, NSD1, BRD8, TP53, SGF29, TRIM66, SIRT4, TCF4, PHF8, HMGB2, SMARCB1, MYB, SMARCD2, STAT1, RUNX1, SIRT1, TCF20, ZMYND11, CEBPB, HDAC11, UBE3B, JMJD8, EPC1, CHD6, TBX21, NFRKB, IDH2, METTL14, H1-4, DICER1, H1-1, SMYD2, NEDD4, SMAD9, SNAP29, SMARCD1, CTBP1, MAF, HMGA1, MYCL, INO80E, TRIM24, METTL3, EGFR, MRM2, FLI1, KAT7, PHF21A, KAT2A, FTSJ3, TADA2B, UHRF1, ID2, HMGB4, MBD2, KDM3B, ASF1B, CHD7, INTS12, HECTD4, KMT2E, SFMBT1, CENPW, CECR2, RIGI, FTO, RORA, CHRD, NR4A1, ATAD2, RPS6KA5, SMARCC1, HDAC8, MYBL1, UBE3C, RORC, RUVBL1, DPF3, MYC, FOXC2, PRDM9

Column: elife-13964-supp2.xlsx-Mass_spectrometry_data-Unnamed_1
Caption: screen hits. Red dots indicate screen hits that are also candidate ERG interactors from **Supplementary file 2.**  List of candidate ERG protein interactors identified by Mass Spectrometry analysis of an ERG pulldownDOI: http://dx.doi.org/10.7554/eLife.13964.016
Genes (1565): MTHFD2, PSMA6, P4HB, OTUD7B, SAR1A, NARS1, POLR1C, WDR82, FARSB, ST13, NUP155, DARS1, YWHAH, RPS5, NR2C2AP, MYO1B, PRMT5, GLRX5, MB, PHGDH, TRMT61B, ILKAP, USP40, SNRPA1, PNPO, S100A11, LRRFIP1, GLG1, SPINT1, SORL1, PRKCSH, ABHD14B, GGH, STRAP, PMPCA, BKGD, CSTB, HINT2, ANXA7, ARPC2, ANKRD17, DCTD, RPS20, VPS26A, VHL, AKAP9, SRSF11, PDHB, RTCB, SMAD4, PRDX5, HSP90B1, NUMA1, RDX, PPP6R3, LYRM7, AIFM1, LNPEP, PBDC1, CTSF, TRIP12, FAAP100, CTNNB1, COPS5, CAMK1, UBA2, ATP6V1G1, FLCN, PPCDC, CAB39L, C17orf75, SUMO1, NIT2, SMARCB1, LTO1, AIMP1, CARS1, UBE3A, PDCD2L, LRBA, TANC1, RARS1, ISG15, ELOC, RAB5B, MORC3, PSMB4, RPS10, PPA2, WDR1, DCK, SAFB2, PFDN5, PSMB6, ZC3HC1, NT5DC2, PSMB7, DNAJA1, RCN1, DLAT, CBS, USP5, ENOPH1, HGD, ALDH1A1, UNC119B, STAT6, TOR2A, ARPC3, MTHFD1, HNRNPDL, UQCRC1, ITIH3, SMC4, ACTR2, GNPDA1, RALGAPA2, OLA1, KHSRP, ZNRD2, NDRG1, FLNB, MID1IP1, CNP, CORO1B, MATR3, TRNT1, CCT3, NDEL1, RPA1, RPP25L, SNAP23, HPGD, MSRA, SHARPIN, PSMD5, FBLN1, AGRN, SARS2, PGRMC1, PSMD4, DDI2, MCCC1, VDAC1, RUVBL1, AGR2, ALDH6A1, PAFAH1B3, EPM2AIP1, TUBB, RUVBL2, ECHS1, NAP1L1, SCRIB, GCAT, SARM1, MANF, ACTN1, TMEM106B, EML4, GMFB, AKR1C3, FAS, CUL2, COPZ1, PAFAH1B2, HPRT1, IMMT, PDE12, NUDC, HIBADH, SPRYD7, FOLH1, EIF3K, ATP5F1A, PTBP1, XPOT, TRIO, BRAT1, PPP6C, UBE2L3, PITRM1, GPI, RTN3, COQ5, ETF1, NAXE, WRAP73, COMMD2, SUCLG2, TMED10, ACP3, UQCC1, PGPEP1, PLCH1, PUS1, PSME2, SUB1, HMGB2, HEXA, SNRPD1, PDXK, ITGB1, HSPA9, ANKRD10, UBA6, PGM3, AASDHPPT, NAAA, PRDX3, PHB1, HADHB, CSE1L, STAT1, GLUL, DNAJB11, NISCH, STON1, MAP2, KARS1, DCPS, WDR77, TBC1D4, CHDH, NUDT5, NUDCD2, PHKA2, NIPSNAP1, RAB1B, EIF3I, THUMPD1, PSMB5, RPS24, HNRNPA3, HNRNPK, HNRNPA2B1, C1orf116, PSMD9, RAB5A, DTYMK, SELENBP1, ENO3, TIMP2, DDA1, EEF1B2, FLOT1, POLD1, IFT27, TCP1, GC, CPNE3, ITPA, RPL23A, PSPH, C5orf22, PDCD6IP, RTF1, PYCR1, SMS, PRKAR2B, ELAVL1, HSPA8, ARHGEF7, SPR, PTPN11, LIN7C, SDF2, CTSA, IDH2, DSG2, IARS2, HECTD3, ERGIC1, OGT, UBA3, DOP1B, CHUK, CRYZL1, ECH1, NUP93, SAE1, PRDX1, ADSS2, TXNRD1, SEC16A, TUFM, CPNE1, STAT5B, PLA1A, RCC1, AP1G1, GCC2, BAG2, UQCRC2, SQSTM1, EIF4A3, RPL17, CIRBP, KDM1A, TTC27, DSC2, NDUFA2, RRM1, YWHAG, SET, FAHD2B, AARS2, KIF11, PEX14, TRMT10C, MKLN1, NDUFS5, PPIL1, NAXD, CEP44, DCAF7, TBCD, GFM1, CCAR1, GALC, CCT7, JUP, PFKP, P4HA1, SKIC2, MAN2B1, SOD2, ACTR3, SORT1, ELAPOR1, PFKL, ARF5, TWF1, CTNNA1, UBE2O, MYO6, VDAC2, RABIF, CNOT7, NCSTN, MYO1C, UBA1, C8orf82, IDH3G, LYPLA1, NUCB1, RAD23A, TARDBP, TOR1B, TRIM56, TAF15, SKIC8, PCMT1, RAB10, ACADM, PEPD, GPX4, PLOD3, HSP90AA1, DNLZ, ARF4, TFAM, DUT, BCAT2, DCAF16, CAST, DHRS7, TNPO1, HSPBP1, SRA1, EIF4G1, UBE4A, LANCL2, PAFAH1B1, MAPK14, HSPE1, EPDR1, ACO2, C2orf69, DPP3, TRIM25, IFT25, QDPR, GSR, ACSS1, ACP1, ANXA11, DYNLRB1, IPO7, RAB14, NHLRC2, RHEB, ACYP2, TIMM13, SUCLG1, SERPINB6, TXN, PURA, OLFM1, RAB2A, TUBA1C, SLIRP, PPP4C, CCT6A, HMBS, SEC13, ALDOA, CLIC1, NAP1L4, EIF3H, RAB35, NSUN2, LIFR, ATP5F1B, PRPS1, ATIC, ATL3, SRI, RIPK2, ARL3, POLR2B, GFPT1, CNOT8, VSTM2L, HDLBP, PGLS, LRRC59, MMUT, CLNS1A, GTF3C4, WDR26, LRP6, CNOT12, PCBP2, LAMTOR2, PRKACB, PTPA, PLPBP, EIF6, HDHD5, SEH1L, MECR, HEBP1, NDUFV2, PSMD13, ISCA1, CBR4, GNA11, NPM3, WDCP, GNPNAT1, LARS1, ARFGEF3, DNAJC7, MARCKS, SMC1A, ARHGDIB, PDLIM5, RAP1B, XPO5, USP34, PRKRA, PLD3, EIF3L, PSMA1, ZW10, PCID2, PSMC6, MTHFD1L, DNM1L, POLD3, MAPT, PRPSAP2, NMD3, EIF2AK2, CDK4, GDI1, DNAJC8, ABHD10, OPA1, LDHA, GFER, RPL22, MDH2, FBXO45, GSK3A, RIDA, ATP6AP1, FARS2, PUS7, USO1, PLAA, FTH1, UBE2V2, FCSK, PPAT, HNRNPM, UBAP2L, CCT2, TMPRSS2, RAB18, RACK1, RDH11, CTSH, GALK1, CIAO1, SNRPD2, GOT2, RDH13, CDC42, KDM3B, AR, PSMC2, YWHAQ, CALR, LGALS3BP, ACAD8, UBE2M, NHERF1, TBCE, SLPI, GMDS, HINT1, IPO9, SPTAN1, RPS28, PSMD11, ALDH9A1, HSD17B10, PCBD1, MTAP, FKBP2, USP9X, TNC, IREB2, AK2, KCTD15, PM20D2, GLO1, PDHX, CACYBP, HCFC1, COPG1, IMPDH1, FTL, VIRMA, PPP2R1A, ALDH18A1, STARD9, EIF2S3, LAMTOR3, TAF9, HSDL2, GCN1, UBE2I, COX6B1, LAMA5, PFAS, KPNB1, SF3B3, ESD, UPP1, PTGR2, FIS1, AIMP2, LAP3, OPLAH, PDE4DIP, DHX32, PRKAG1, SPATA20, EEF1D, ACOT8, NAGA, ISYNA1, ALDH16A1, PRKAR1A, HEMK2, ASRGL1, ACOT13, EIF2B5, TMX1, ADAM10, HMGCS1, LTA4H, GSS, C12orf57, HMGB1, OTULIN, CLTB, SNRPD3, PPIF, COPB2, SKIC3, CDK5, IDH1, PZP, TPM3, VPS13C, GRPEL1, PDAP1, MRE11, TAB1, MRPL49, NGLY1, CST3, TP53BP1, TBC1D15, FLAD1, AK3, PDSS2, HSPH1, HNRNPU, LONP1, SCGN, NAPRT, TPD52L2, PDE8B, DHRS4, HNRNPH3, VDAC3, PSMD8, AP2B1, HDAC1, MYDGF, ITGA6, GID8, NIPSNAP2, RRM2B, TPM1, BSG, PFDN2, FOXRED1, TKT, YWHAB, RPLP2, ATG101, ARL8B, ALPK1, VARS1, PPP1CB, LRPAP1, ASAP2, IDI1, MAP2K1, CYB5A, RPS27, PRKACA, OGDH, STAT3, KLK2, GSTZ1, GET4, LRP1, EIF3F, SI, VPS39, CPSF2, ATXN10, ERG, ZWILCH, AAMDC, RAI14, RAD1, RBBP4, CMBL, FUBP1, FKBP5, GNS, CMPK1, KIF5C, NID1, APEX1, HEXB, UGDH, RAB20, TMPO, CBX3, FXN, RAB15, ZZEF1, PAICS, APMAP, ARG2, MAT2A, VPS29, GDI2, ROCK2, TBK1, POLR2C, CPD, LANCL1, PSMA5, PCYT1A, PRPF8, PFDN6, CD9, EIF2B1, COMT, IRS2, HSPA4, EIF2B2, PREP, EIF3A, RAB11FIP1, VPS35, OXCT1, HADH, RNH1, TFRC, ERP44, SDF2L1, ARL1, NDUFS2, GLUD1, SNX3, ANKRD52, GMPS, MAP4, THBS1, SMC3, TRAPPC13, PDCD4, ASF1A, EIF4H, AFG3L2, RAB3B, SART3, ALDH1B1, PMVK, PI4K2A, PHKA1, PCNP, CIAPIN1, UCK2, SOD1, PTMS, EIF2S1, UGGT1, MAPRE1, ATP5PD, CAPZA1, TLE3, YBX3, ITIH2, POLR2I, GRB2, PHB2, CLSTN1, COA7, CIAO2B, DNPEP, RBMX, TUBA4B, ELOB, PRKAR2A, ROCK1, TIMM44, APP, AKR7L, HNRNPD, PSAP, USP28, HBE1, CLGN, RCC2, C3, HSP90AB1, TSFM, DNAJA2, YES1, MACF1, PHF5A, MYH9, MINDY3, CAMK2D, ENO1, RABGAP1L, DNAJB1, ATP5F1D, ZC3HAV1, GOLGA2, SMPDL3A, HDAC2, PSMA2, COPA, PMS2, PDK1, ACAA1, PDIA4, CCT8, TOLLIP, PDIA3, IGF2R, MAPK9, LSM2, DLD, MLEC, PPM1A, EDC3, SNX5, GABARAPL2, STOML2, NPEPPS, DOCK7, TGM2, BRCC3, DDT, LDHB, PPME1, PSMA4, IMPDH2, ARFGAP3, LYPLAL1, UAP1, MAN2C1, FLNA, FSTL1, GYS1, DSTN, AKR1A1, SUCLA2, NUBP1, RIF1, BCCIP, YWHAE, CAD, PDIA6, LRRC47, AFP, DDX1, RNF14, GFM2, CHORDC1, KPNA4, ACLY, ACAT2, FNTA, PSMD10, RAD23B, COXFA4, NUDT8, RGL2, CDK5RAP1, SMCHD1, IDH3A, TRAF3, TBL1XR1, NAPA, CCS, SRSF7, RPL30, IMPA1, PSMC3, UQCRFS1, NDUFAF3, MTCL2, GOT1, AHCYL1, ABHD11, CTPS1, CRYL1, NTPCR, COPS6, TRAF6, MED20, KIF1A, PSMD14, GBE1, DHX9, RPL38, KCTD21, UBE2K, UNC45A, TPP1, PRDX4, SKP1, RPS12, PARS2, HNRNPH1, YPEL5, ISOC1, PIR, PXDN, TCEA1, PGK1, DYNLT1, TBC1D13, PITPNA, MCEE, IARS1, PHKB, SNRPG, TOR1A, AHSA1, ECI2, GEMIN5, MYG1, TRAP1, DDAH1, FXR1, HUWE1, ASH2L, UBLCP1, POLR1D, SNRPE, EPG5, SEC31A, LXN, CRK, RPL23, MRPL39, MAP2K4, CSK, ITGAV, RPS14, CUL1, PLEC, PSMD2, MRPL43, POGK, LSM3, UBXN7, RAP2B, NEK9, PSMA7, SSB, TTLL12, NLN, ALDH5A1, GAPDH, SCIN, CSDE1, MTDH, PLOD1, TRAPPC4, ACTN4, PPID, XDH, MCM2, PRUNE2, PARK7, RFC5, NDUFS3, ETFA, CRKL, SNX12, TBCB, FMR1, A2M, NENF, SRSF1, AHCY, SNRNP200, CNOT1, RUFY1, TALDO1, GIPC1, ARFGEF2, HNRNPC, PSMC1, DNAJC10, PFN2, G6PD, ACAD9, DDX20, SMARCE1, TSG101, DCTN2, HSPD1, ERP29, SFPQ, LAMTOR5, MALT1, PSMD12, GRWD1, HYOU1, DAZAP1, DNAJA3, CTBP1, PPIH, ZNF428, C1QBP, TPM4, ARL8A, RBCK1, SCP2, SPTBN1, AS3MT, FKBP1A, LAMTOR1, ASNS, DYNC1I2, LSM12, GSTM3, ALDOC, PRADC1, CTSD, EEF1E1, CNOT11, MRPL38, DIABLO, STMN1, INPP4A, VBP1, C2CD5, KIF5B, EIF4EBP1, DYNC1H1, PSMB2, RPLP0, EPB41, XRCC5, STIP1, DYNLL1, RPL11, KCTD9, PDXDC1, CHCHD2, BUB3, PRKDC, MOCS1, UCHL5, FLII, LRRC40, VPS4B, TXNDC17, ALDH4A1, KEAP1, USP7, THOP1, CAP1, GOLGB1, IPO8, MRPS22, IKBKB, NT5C2, DFFA, PGM1, SPTLC1, MMS19, APEH, ADGRG6, WRNIP1, HAUS8, PYGB, ACTB, IQGAP1, GPD2, POLDIP2, RBM4, ILF2, AK1, SND1, CAND1, GCLM, VWA2, CLU, CDH1, TPD52, MMAB, AARSD1, HDHD2, GEMIN4, PKP3, ASAH1, MRPS28, RPL13, TMED9, RPIA, HAX1, TUBA4A, GRPEL2, MCM7, CAPZA2, PML, SEC61B, OIP5, SGSH, POLD2, HDGF, TPP2, PSMB3, SNTB2, PRCP, HEATR6, NAE1, PICK1, RPRD1B, EPRS1, AHSG, ISCU, OTUB1, MRPL1, HGH1, RAB4A, EIF5B, CUTA, GNB1, CAMKK2, SNRPA, SEC24C, EIF4E, NUTF2, PRDX2, NEU1, DRG1, NADK, EZR, PHPT1, BTF3, NCBP1, CUL3, PPA1, CLTA, GTF2I, RBBP5, CAPNS1, EPHX2, AMPD2, SERPINC1, TIPRL, BAG5, MCM4, RANGAP1, PA2G4, HDHD3, CHCHD4, GDA, CFL2, CPOX, EDARADD, ATAD3B, ARL2, MYL12B, APOD, GRN, COPS3, GART, GRHPR, SEC23B, CUL4B, ACY1, DTX3L, EEF2, SSBP1, RAB2B, PHF21A, CNOT6L, DDX6, MAPK1, DIAPH1, ATP2A2, HSD17B4, CAMK2B, PIGS, RNF41, ENTPD5, RHOA, SLC25A3, MARCKSL1, GLB1, CNDP2, LAMC1, GAA, RPS7, FEN1, CTNND1, GAK, PDS5B, PSMD1, KPNA1, ACAT1, ILF3, PFKM, MOCS3, DSP, DNASE2, LCP1, KCTD5, SERPINH1, SCARB2, CTSZ, ETFB, PPP2CA, TMTC3, RNPEP, GNAI1, MASTL, DDRGK1, XPO1, ATP1B1, PSMC5, PRDX6, NPC2, ERO1A, NHP2, EWSR1, FARSA, PWP2, PITPNB, IQGAP2, LAMA3, WDR4, CYCS, CZIB, MYH10, IAH1, LMAN2, EIF1, NSF, APRT, UBE2V1, PSMC4, SRR, MGRN1, TIMM50, PPP5C, CLP1, GATD1, DDOST, NADK2, RPLP1, VCL, FAH, PCBP1, COX5B, CKB, SRP14, BPNT1, CANX, NEK7, MYO1D, GNA13, LAMP1, EIF5A, EIF4G2, SUGT1, AP1B1, HARS1, GCLC, IPO4, CUL5, IDH3B, APIP, RAB7A, SRM, PSMD6, CTPS2, FKBP4, TLN1, HADHA, SSBP4, PSME1, PC, TXNL1, HMGCL, YBX1, XRCC6, NRAS, PPIP5K1, MAT2B, GANAB, TPRKB, ANKRD27, PHKG2, SHMT2, MYL6B, MCM5, APPL1, NFU1, HSPA5, PTGES3, RPRD1A, DMAC2L, RPS3, EIF4A2, ELP1, PLXNB2, BLVRA, RRAGD, PYCR3, BZW1, LAMP2, OGFR, NDUFS1, ISOC2, GNAS, DYNLL2, RFC2, CA2, PPIA, RPN2, CTSB, DECR1, PCYOX1, COPS8, DPYSL2, ATP1A1, PCNA, HAUS2, GYG1, MIF, GBF1, HOOK1, ERLIN2, PURB, EFTUD2, TRIM28, ANXA2, DPP7, PPIB, PI4KA, FH, GOLGA3, PRMT1, NKIRAS2, GSPT1, LGALS8, RRBP1, ITM2B, CASP2, DYNC1LI1, PDSS1, TSEN34, OCLN, CARHSP1, CASP3, PMPCB, SORD, TPR, UPRT, PSME3, NPM1, CNPY2, NIT1, PRRC1, VCP, BDH1, RPA2, ARPC5L, CAPN1, WDR5, HEXIM1, EEF1A2, UBE2E1, PPP1R7, TSEN54, SEC24A, UTRN, TXNDC12, PSMB1, MYH14, DDX3X, NF1, MCM6, RELA, MCM3, CAPZB, ACO1, GPD1L, ACACA, RIC8A, GUCY1B1, ACTBL2, NUDCD1, HNRNPAB, CBR1, ZNF765, UROS, GGCT, UCKL1, SSU72, AGL, SAMHD1, MAD2L1, PPP1CA, NANS, PLBD2, ETHE1, SRPRB, KIF3C, RAB11A, GEMIN6, ARF6, DCTN1, OTUD4, TOM1L2, AP1M2, ANXA1, LRPPRC, PPP6R2, RPN1, PGD, NDUFA7, PABPC1, MMAA, HSD17B8, DPP4, YAE1, TUBB2A, RALGAPB, ACOT9, CFL1, COPB1, GM2A, ANP32B, CCT5, RTRAF, USP14, ANKRD28, CRISP3, LTF, VPS16, UBR4, NAMPT, COPS4, RAP1GAP, CARS2, NUBP2, BABAM1, PSMD3, RAD50, AAMP, FBXO21, HNRNPA0, PPP4R2, NACC1, LYPLA2, NME3, SDHA, RPL6, SEC23A, ECPAS, ZRANB2, UBQLN1, RELCH, ANXA6, MCMBP, GLOD4, ATP6V1A, SF1, CDAN1, TMOD3, ECI1, CDKN1B, MLH1, HIBCH, PPT1, FASN, CNOT9, ADK, SGF29, CD2AP, IVD, FLOT2, KTN1, RPL27A, PDHA1, POLR2E, ARHGDIA, FKBP3, EEF1A1, BIRC6, CS, UBE2N, SDHB, ITM2A, DMXL1, EIF3B, PEX1, PFN1, UPF1, ANXA5, UAP1L1, TARS1, FBP1, ARPC5, ISCA2, ATOX1, THNSL1, PBLD, HNRNPF, PEBP1, TUBB4B, CAPN7, RPL12, CARM1, LAMB1, GNAI3, SUPT5H, PANK4, CLTC, TRIP13, HNRNPL, EEA1, HK1, MDH1, NASP, IPO5, HSPG2, MRPS27, DNAJC3, RO60, MON2, PTBP2, NME1, DIP2B, NUCLEOLIN, CASK, SPON2, GOLGA4, POLR2H, NDUFAB1, GCDH, CCAR2, HEBP2, GSTO1, SEPHS1, COTL1, GPHN, ATP5PO, LIN7A, SGTA, PITHD1, ATP5F1C, LYSMD2, ARCN1, AIP, AP1S3, PPM1G, EPCAM, CLYBL, COL6A1, SF3B2, SMC2, PTGR1, CNBP, SPTBN2, L2HGDH, EXOSC5, RPS19, PTS, SLC25A5, PCNT, CNPY3, TARS3, YWHAZ, REXO2, NFIX, THOC3, YARS1, QNG1, DHX15, PKM, ARF1, DCXR, GRSF1, TRMT112, TPT1, TTC5, AARS1, ALDH7A1, LMAN1, TRIM26
